Gene lists read by software from the paper's tables and supplementary files (Rummagene). Names were converted to human gene symbols, whatever the organism studied; row order is not kept.

Genes (5): C5, C2, C4A, C6, C3
Column: au4c00777.nxml-Table_1-Unnamed_1; au4c00777_si_001.pdf-0-Cat

Paper: PMC11600187
